Paper: PMC10937718
Source: Rummagene, which extracts columns of genes from supplementary tables. Genes are given as human symbols even where the study used another organism, and not in the table's order.

Column: 41598_2024_56694_MOESM2_ESM.docx-0-Gene
Genes (9): CASP3 AIM2 CASP9 CASP6 CASP4 CASP5 CASP1 ELANE CASP8

Column: 41598_2024_56694_MOESM2_ESM.docx-0-Gene_1
Genes (9): CHMP2B IRF1 CHMP7 CHMP3 CHMP4B IL1A BAX TP53 CHMP2A

Column: 41598_2024_56694_MOESM2_ESM.docx-0-Gene_2
Genes (9): IL6 NLRC4 GSDMC IL18 GSDMD NLRP1 GSDME GSDMB IL1B

Column: 41598_2024_56694_MOESM2_ESM.docx-0-Gene_3
Genes (9): CHMP6 PRKACA HMGB1 SCAF11 PYCARD CYCS CHMP4A PLCG1 PJVK

Column: 41598_2024_56694_MOESM2_ESM.docx-0-Gene_4
Genes (9): TP63 GSDMA NLRP2 NLRP7 NLRP3 NOD1 NLRP6 NOD2 GPX4

Column: 41598_2024_56694_MOESM2_ESM.docx-0-Gene_5
Genes (6): GZMA CHMP4C BAK1 TNF TIRAP IRF2
